Paper: PMC10652128
Gene lists read by software from the paper's tables and supplementary files (Rummagene). Names were converted to human gene symbols, whatever the organism studied; row order is not kept.

Column: main.nxml--Gene
Caption: 30 DEGs were downregulated (Figure S2B). The up- and downregulated DEGs were listed in **Table 3**  Full list of DEGsCCL20IGSF9BFRZBDLL4-THBS4DCTDKMOCDC42BPACENPPBEST4CPNE7PADI1ATP1B4HIST1H46gga-mir-1571DPYSL3SCARA5ADAMTS4SNORD24VASH2gga-mir-12258NPPAAGRPADGRF2TBX4LRRC18
Genes (13): MAPK8, IL4, STAT4, JAK3, JAK1, STAT5B, MAP2K5, MAP2K3, JAK2, IL17A, TYK2, PTEN, STAT3

Column: main.nxml--Gene_name
Genes (21): CDC42BPA, TBX4, NPPA, AGRP, DCTD, DPYSL3, LRRC18, ATP1B4, ADAMTS4, CENPP, THBS4, IGSF9B, BEST4, VASH2, CPNE7, SCARA5, DLL4, CCL20, PADI1, FRZB, KMO
